Source: Rummagene, which extracts columns of genes from supplementary tables. Genes are given as human symbols even where the study used another organism, and not in the table's order.

Genes (12): APLNR, CER1, CNMD, EOMES, GATA6, HAND1, HES5, HOXB7, NANOG, PAMR1, PAX6, SPP1
Column: 41467_2024_52922_MOESM1_ESM.pdf-3-Target; 41467_2024_52922_MOESM7_ESM.xlsx-Figure_3-4-genes

Genes (8): CD34, CXCR4, PAX6, PTPRC, SATB2, SOX17, SOX2, SPN
Column: 41467_2024_52922_MOESM1_ESM.pdf-6-CD31

Genes (15): CD14, CD151, CER1, CNMD, CREBBP, DLX5, EN1, ENO3, EOMES, EP300, FN1, FOXJ1, GAL, GAPDH, GATA3
Column: 41467_2024_52922_MOESM1_ESM.pdf-9-AQP5

Genes (15): GDF3, HAND1, HES5, HOXB7, KRT5, LAMC1, NANOG, NCAM1, NES, OTX2, PAMR1, PAX6, PECAM1, POU5F1, SOX17
Column: 41467_2024_52922_MOESM1_ESM.pdf-10-GATA6

Genes (7): SPP1, TF, THY1, TP63, TTF1, TTR, VIM
Column: 41467_2024_52922_MOESM1_ESM.pdf-11-SOX9

Genes (7): CER1, CNMD, EOMES, GATA6, NANOG, PAX6, SPP1
Column: 41467_2024_52922_MOESM2_ESM.pdf-11-Target

Genes (843): A2M, AADAT, ABCC4, ABL2, ACKR3, ACOX3, ACSL1, ACSM3, ACSM4, ACTA1, ACTA2, ACTC1, ACVRL1, ADAM9, ADAMTS1, ADAMTS12, ADGRA2, ADGRF5, ADGRG6, ADGRL4, AFAP1L2, AGL, AGPAT4, AKAP13, AKAP9, ALAD, ALDH1A2, AMHR2, AMOT, AMOTL2, ANGPT1, ANGPT2, ANKDD1A, ANKRA2, ANKRD1, ANKRD36C, ANKRD6, ANTXR2, ANXA2, ANXA2R, ANXA3, AOPEP, APCDD1, APLNR, APLP2, APOA1, APOA2, APOBEC3G, APOC1, APOLD1, ARHGAP18, ARHGAP24, ARHGAP26, ARHGAP42, ARHGDIB, ARHGEF12, ARHGEF40, ARID5B, ARL4C, ARL4D, ARMCX6, ARSD, ARSL, ATF6B, ATP13A3, ATP1A2, ATP2B1, ATP7A, ATPAF2, B2M, B3GNT5, BAALC, BAMBI, BCL2L11, BGN, BLCAP, BMP5, BMPER, BORCS7, BPNT2, BTG2, C1QTNF6, C1RL, C1orf54, C3, CA14, CA2, CA5B, CACHD1, CACNA1A, CADM1, CALCB, CALCR, CALCRL, CALD1, CAMK2N1, CAP2, CARTPT, CASTOR2, CAV1, CCDC141, CCDC160, CCDC191, CCDC3, CCDC81, CCKBR, CCNG2, CD248, CD276, CD34, CD48, CD70, CD80, CDC42EP1, CDH13, CDH2, CDH5, CDK19, CDK6, CDRT4, CELF4, CEMIP2, CEP112, CEP126, CEP164, CER1, CFAP221, CFLAR, CHMP3, CKAP4, CLDN11, CLDN18, CLDN5, CLEC14A, CLEC19A, CLEC1A, CLMP, CLTRN, CLVS2, CNNM1, CNTFR, COL11A1, COL15A1, COL1A1, COL21A1, COL2A1, COL3A1, COL5A1, COL6A1, COL6A3, COL9A2, COLEC10, COMMD3, CPE, CPLANE1, CPNE8, CPQ, CPS1, CPXM1, CRABP1, CRABP2, CREB5, CRHBP, CRIM1, CRIP2, CSRP1, CST1, CST6, CTBS, CTDSP2, CTHRC1, CTSV, CYP39A1, CYRIA, DAAM1, DAB2, DACT1, DBNDD2, DCHS1, DDR2, DENND1A, DENND2C, DENND3, DERA, DGKH, DIPK2B, DLL1, DLL4, DNAJC13, DNAJC15, DNAL1, DOCK8, DOK4, DPY19L1, DPYSL5, DSCAM, DSP, DTNA, DUSP10, DUSP6, DYNC1I1, DYSF, EBF1, ECE1, ECM1, ECSCR, EDA, EDEM1, EDNRA, EFEMP2, EFNA1, EFNB1, EFNB2, EGF, EGFLAM, EHHADH, EIF2AK3, ELK3, ELMO1, ELOVL2, ELP4, EMP1, EMP3, ENPP2, EOGT, EOMES, EPAS1, EPB41L3, EPHB2, EPSTI1, ERG, ERRFI1, ERVH48-1, ESAM, ETS1, ETS2, EVL, F10, F2R, F2RL2, F3, FAM114A1, FAM13C, FAM184A, FAM228B, FAM89A, FANK1, FARP1, FAT4, FBN1, FCN3, FERMT2, FEZ2, FEZF1, FGD6, FGF10, FGF17, FGF8, FGF9, FHIT, FHOD3, FILIP1, FILIP1L, FKBP7, FLI1, FLNB, FLRT2, FLT1, FMN2, FMNL3, FNDC3B, FNIP2, FOLR1, FOSL2, FOXA2, FOXC1, FOXF1, FOXO3, FRMD4B, FRRS1, FRY, FRZB, FSCN1, FSD1L, FSIP2, FST, FYB2, FZD2, FZD3, FZD4, FZD5, GAB2, GAD1, GADD45B, GALNT12, GAS1, GASK1B, GATA3, GATM, GBP2, GBP4, GDF15, GFOD1, GGCX, GIMAP4, GJA4, GJA5, GMFG, GMPR, GNG11, GOLGA8A, GPATCH11, GPM6A, GPR37, GPX7, GRAMD1B, GREB1, GREB1L, GRK5, GRPR, GSC, GSTA1, GSTM3, GXYLT1, GYPC, H2BC21, H6PD, HAND1, HAND2, HERPUD1, HES1, HEY1, HGF, HGSNAT, HIPK2, HLA-DQB1, HLA-E, HMGA2, HNF4A, HOPX, HOXA10, HOXA11, HOXA13, HOXA3, HOXA9, HOXB3, HOXB5, HOXB6, HOXB7, HOXB9, HOXC10, HOXC9, HOXD10, HOXD11, HOXD13, HOXD9, HP, HPGD, HPSE2, HS3ST3B1, HS6ST2, HSPG2, HTRA1, HYCC2, ID3, IFI16, IFI27L2, IFIT1, IFIT3, IFITM2, IGDCC3, IGDCC4, IGF2, IGFBP2, IGFBP4, IGFBP6, IL13RA1, IL1RAPL1, INKA1, INPP1, IRS4, ISL1, ISLR, ITGA1, ITGA8, ITLN2, ITPKB, ITPRID2, IWS1, JAG1, JAK1, JAM2, JUN, JUND, KCNJ2, KCNJ3, KCNK1, KCNK12, KCNMB4, KDELR3, KDR, KEL, KIAA0040, KIF13B, KIF26B, KIFAP3, KIRREL1, KIT, KLF5, KLF8, KMT2E, KRT19, KYNU, LAMA1, LAMA4, LAMB2, LAMC1, LAPTM4B, LAPTM5, LCA5, LCA5L, LEF1, LEFTY1, LEFTY2, LGALS1, LGR5, LHX1, LHX2, LIMCH1, LIPG, LMAN1, LMCD1, LMNTD1, LMO2, LNPK, LONRF1, LOXL2, LPAR1, LPAR6, LPL, LPP, LRATD2, LRCH1, LRP10, LRP12, LRP2, LRRC36, LTBP1, LUM, LY6E, LYPD6B, MAF, MAFB, MAGI3, MAK, MAML2, MAN1A1, MANEA, MAP2, MAP3K2, MAP7D1, MAST4, MATCAP2, MATN2, MATN3, MBNL3, MCAM, MCC, MCF2L2, MCOLN3, MDK, MEF2C, MEIS1, MFAP3L, MFAP4, MIXL1, MMP14, MMP2, MMRN1, MMRN2, MOK, MORN2, MPPED2, MRI1, MSH5, MSI1, MSL1, MSRB3, MSX1, MSX2, MTURN, MXD4, MXI1, MYCT1, MYH9, MYL7, MYO3A, MYOF, MYRF, MYZAP, NAALAD2, NBPF1, NBPF12, NBPF9, NCALD, NCAM1, NCOA6, NCR1, NEO1, NEXN, NFKBIA, NHSL2, NID1, NID2, NISCH, NLRP7, NME5, NMNAT1, NNAT, NOG, NOTCH2, NOTCH4, NPC2, NPDC1, NPHP3, NR0B1, NRG1, NT5E, NTN1, NTN4, NTRK2, NUDT4, NUDT4B, NUMB, NXN, OAF, OTX2, OVCH2, P3H1, P4HA1, P4HA2, PABIR3, PAG1, PALLD, PAMR1, PAQR7, PARM1, PARVA, PBK, PCBD1, PCDH17, PCDH9, PCDHGB6, PCOLCE, PDE4D, PDGFC, PDGFRA, PDGFRB, PDLIM5, PDLIM7, PDZK1, PECAM1, PELI1, PICALM, PIK3IP1, PIK3R3, PIK3R5, PIP5K1B, PITX1, PLAC9, PLAGL1, PLCXD3, PLD1, PLEKHG1, PLEKHG2, PLK2, PLOD1, PLSCR1, PLSCR5, PLVAP, PLXND1, PMP22, POLR3GL, POTEC, POU3F1, PPFIA1, PPFIBP2, PPM1K, PPP1R15A, PPP1R9A, PPT2, PRCP, PRDM1, PREX1, PRKAB2, PRKD1, PRND, PRR16, PRRX1, PRSS1, PRSS2, PTGDS, PTGR1, PTGR3, PTH1R, PTK2, PTPRB, PTPRE, PXDN, PYGO1, QPCT, RAB17, RAB25, RAB31, RAB32, RAMP2, RAP2A, RARB, RASGRF2, RASGRP3, RASSF8, RBFOX2, RBM24, RBMS3, RCAN2, RDH10, RDM1, RGL1, RGMB, RGPD5, RGPD6, RGS4, RGS5, RHOB, RHOBTB1, RHOC, RHOH, RHOJ, RHOU, RIN2, RING1, RIPK2, RIPOR1, RIPPLY3, RNASE6, RNF152, RNF19A, RNF213, ROBO2, ROCK2, ROR2, RRAGC, RRAS, RSPH3, RSPO2, RSPO3, RTN2, RUFY2, S100A11, S100A13, S100A14, S100A16, S1PR1, SAMD11, SAMD3, SASH1, SCARF1, SCD5, SCHIP1, SCUBE1, SCUBE3, SDK2, SEMA3C, SEMA3E, SEMA3G, SEMA5A, SENP7, SERHL2, SERPINE2, SERPINI1, SESN3, SETBP1, SETD7, SGIP1, SH3BGR, SH3RF1, SHE, SHISA2, SHISAL2B, SHROOM3, SHROOM4, SIX3, SKAP2, SKIDA1, SLC18A1, SLC1A1, SLC26A11, SLC26A2, SLC2A3, SLC39A2, SLC40A1, SLC44A2, SLC5A9, SLC71A2, SLC9A1, SLC9A9, SLFN5, SLIT2, SLIT3, SLITRK6, SLN, SMAD6, SMAD9, SMAGP, SMOC1, SMYD2, SNAI2, SNAP25, SNX16, SNX24, SOAT1, SOBP, SORCS1, SOS2, SOX12, SOX6, SOX7, SPARC, SPOCK1, SREK1IP1, SRGAP2B, SRGAP3, SSBP2, SST, ST6GALNAC5, STAT4, STC1, STEAP1, STEAP1B, STIM1, SULF1, SULT1C4, SVIL, SYT11, SYT17, TAF10, TAGLN2, TAL2, TARBP1, TBX15, TBX2, TBX3, TBX4, TCEAL9, TCIRG1, TDRD7, TEK, TESC, TGFBI, TGFBR3, TGM2, THBD, THBS1, THSD1, THSD7A, TIAM1, TIE1, TIMP1, TIMP3, TIPARP, TLCD4, TLN1, TLN2, TM4SF1, TMC4, TMC7, TMEM100, TMEM127, TMEM135, TMEM144, TMEM63A, TMSB15B, TNFRSF21, TNFSF10, TNFSF14, TNNI1, TNRC18, TP53INP1, TPBG, TRDN, TRMT44, TRMT9B, TRO, TRPA1, TRPS1, TSC22D3, TSHZ1, TSKU, TSPAN18, TSPAN5, TTC28, TTC29, TTC39B, TTN, TUBA1A, TVP23C, TWIST1, TXNDC5, TXNIP, UHRF2, UNC13C, UNC5B, UNC5C, USH2A, VAMP8, VASH1, VEGFA, VEGFC, VIM, VTN, WFDC2, WIPF1, WNT2, WNT3, WNT5A, WSB1, WWOX, WWTR1, YPEL2, YPEL5, ZCCHC18, ZCCHC24, ZDHHC2, ZFHX3, ZFP30, ZFTA, ZKSCAN1, ZNF428, ZNF503, ZNF611, ZNF737, ZSCAN30, ZSWIM6
Column: 41467_2024_52922_MOESM5_ESM.xlsx-Sheet1-genes

Genes (185): ACSL1, ACSM4, ACVRL1, ADGRF5, ADGRL4, ALDH1A2, APCDD1, APELA, APOA2, ATP1A2, BAALC, BAMBI, BGN, CALCRL, CAMKV, CARTPT, CCDC141, CCKBR, CCL26, CD48, CD70, CD80, CDH5, CER1, CLDN18, CLDN5, CLEC1A, CLVS2, CNMD, COL15A1, COL6A3, COLEC10, CRIP2, CST1, CTHRC1, CUZD1, CYP26A1, DACT1, DDR2, DIPK2B, DLL4, DSCAM, EBF1, ECSCR, EFNA1, EMP1, EOMES, ESAM, FABP7, FAT4, FCN3, FEZF1, FGF17, FGF19, FLI1, FOXA2, FOXF1, GBP2, GBP4, GIMAP4, GJA4, GJA5, GLB1L3, GMFG, GNG11, HAND1, HAND2, HEY1, HGF, HHLA1, HNF4A, HOPX, HOXA11, HOXA13, HOXA3, HOXA9, HOXB3, HOXB5, HOXB6, HOXB7, HOXB9, HOXC10, HOXC9, HOXD10, HOXD11, HOXD13, HOXD9, HPSE2, IDO1, IGFBP6, IGFBP7, IRS4, ITGA8, KCNJ3, KLKB1, LCK, LEFTY2, LIMCH1, LIPG, LMNTD1, LPAR6, LPL, LRP2, LUM, MANEA, MAP2, MATR3, MIXL1, MMRN1, MMRN2, MSX1, MT1F, MT1X, NCR1, NNAT, NOTCH4, NTN4, NTRK2, OAF, OVCH2, PAMR1, PDPN, PDZK1, PECAM1, PIK3R5, PITX1, PLAGL1, PLCXD3, PLSCR5, PLVAP, POLR3G, POU5F1, PRDM14, PRND, PRRX1, PRSS1, PRSS2, PTN, RAB17, RASGRP3, RCAN1, RHOH, RHOJ, RNASE6, RNF152, RORB, RSPO2, S100A14, S100A16, SAMD11, SCGB3A2, SEMA3G, SHE, SIX3, SLC18A1, SLC39A2, SLC5A9, SLIT3, SLN, SMOC1, SNAI2, SOX7, SPP1, SRGAP3, SST, STC1, TBX15, TBX4, TEK, TGM2, THSD1, TIE1, TNFSF10, TRIML2, TRMT44, TSHZ1, TWIST1, UNC5B, UNC5C, VASH2, VIL1, VSNL1, WFDC2, WNT2, ZFP42
Column: 41467_2024_52922_MOESM6_ESM.xlsx-Sheet1-SYMBOL

Genes (5): CXCR4, PAX6, SOX17, SOX2, TBXT
Column: 41467_2024_52922_MOESM7_ESM.xlsx-Figure_1b-e-target

Genes (9): APLNR, CER1, EOMES, GATA6, HAND1, HES5, HOXB7, PAMR1, PAX6
Column: 41467_2024_52922_MOESM7_ESM.xlsx-Figure_5-genes; 41467_2024_52922_MOESM7_ESM.xlsx-Figure_6a-genes; 41467_2024_52922_MOESM7_ESM.xlsx-Figure_7-genes

Genes (19): ACTB, ALPL, CD14, CD151, CREBBP, DLX5, EN1, ENO3, EP300, FN1, GAL, GATA3, LAMC1, NES, PECAM1, POU5F1, SOX9, THY1, VIM
Column: 41467_2024_52922_MOESM7_ESM.xlsx-Supplementary_Fig_8-genes

Genes (13): AQP5, CER1, CNMD, EOMES, FOXJ1, GATA6, KRT5, NANOG, SOX17, SOX2, SPP1, TP63, TTF1
Column: 41467_2024_52922_MOESM7_ESM.xlsx-Supplementary_Fig_11-genes

Paper: PMC11447164
